Paper: PMC10326257
Source: Rummagene, which extracts columns of genes from supplementary tables. Genes are given as human symbols even where the study used another organism, and not in the table's order.

Column: mmc2.xlsx-padj_W_D15-10_26-Unnamed_0
Caption: Multimedia component 2
Genes (1932): AACS AAGAB AAK1 AAMP AAR2 AATF ABCC3 ABCD2 ABCD3 ABCE1 ABCF1 ABCF2 ABI1 ABR ABT1 ACAA1 ACACA ACAD8 ACAD9 ACADM ACAT1 ACBD3 ACLY ACOT7 ACOT8 ACOT9 ACOX1 ACSF2 ACSL1 ACSL3 ACSL4 ACSL5 ACSS2 ACTB ACTC1 ACTG1 ACTN1 ACTN4 ACY1 ACYP1 ADAP1 ADAR ADD1 ADH5 ADIRF ADK ADNP ADPGK ADPRS ADRM1 AFF4 AGFG1 AGFG2 AGK AGO1 AGO2 AGPS AGR2 AGRN AHCTF1 AHR AHSA1 AIFM1 AIMP1 AIMP2 AIP AKAP1 AKAP8 AKAP9 AKT2 ALDH18A1 ALDH5A1 ALDOA ALDOC ALG1 ALYREF ANAPC5 ANXA1 ANXA11 ANXA2 ANXA3 ANXA4 ANXA5 ANXA6 ANXA7 AP1B1 AP1G1 AP1M1 AP1M2 AP1S1 AP2A1 AP2A2 AP2B1 AP2M1 AP2S1 AP3B1 AP3D1 AP3M1 AP3S1 AP4S1 AP5Z1 APEH APEX1 API5 APMAP APOBEC3H APOL2 APOO AQR ARCN1 ARF4 ARF5 ARF6 ARFGEF1 ARFGEF2 ARIH2 ARL1 ARL2 ARL3 ARL6IP5 ARL8B ARMC1 ARMC6 ARMC8 ARPC2 ARPC3 ARPC4 ARSA ASAP1 ASCC3 ASH2L ASPH ATAD1 ATG3 ATG4B ATG7 ATOX1 ATP5ME ATP5PF ATP5PO ATP6V0A1 ATP6V1D ATP6V1F ATP9A ATXN10 ATXN2 AVL9 B3GALT4 BACC1 BAG2 BAG5 BAG6 BANF1 BAX BAZ1A BAZ1B BCAP29 BCAP31 BCAR1 BCAR3 BCAS2 BCCIP BCL9L BDH1 BET1 BICD2 BID BIN1 BIRC6 BLVRB BMS1 BOLA2 BOP1 BPHL BPNT1 BRAP BRAT1 BRD2 BRD3 BRD4 BRK1 BROX BTAF1 BTF3 BUB3 BUD13 BUD23 BUD31 C12orf57 C1QBP C1orf116 C6orf58 C9orf78 CAB39 CALB2 CALM3 CALR CALU CAND1 CAP1 CAPG CAPZB CARF CARM1 CASC3 CASP6 CASP7 CASP8 CAV1 CBLL1 CBR1 CBR3 CBX3 CBX5 CCAR1 CCAR2 CCDC51 CCDC6 CCDC9 CCND1 CCNK CCT6A CCZ1 CD109 CD276 CD2AP CD44 CD59 CD81 CD9 CDC16 CDC23 CDC37 CDC40 CDC42 CDC42BPB CDC5L CDC73 CDK12 CDK13 CDK2 CDK4 CDK5 CDK6 CDK7 CDK9 CDV3 CEBPZ CELF1 CENPB CENPV CERS2 CETN2 CFDP1 CGNL1 CHD4 CHERP CHMP5 CHP1 CHUK CIAO1 CIAO2A CIAO2B CIB1 CISD1 CISD2 CKAP4 CKAP5 CLCN3 CLIC1 CLIC4 CLINT1 CLIP1 CLIP2 CLPB CLPP CLPX CLU CMTR1 CMTR2 CNBP CNDP2 CNN2 CNN3 CNOT1 CNOT2 CNOT7 CNOT9 CNPY2 CNPY4 COA7 COASY COBL COG1 COG2 COG3 COG4 COG5 COG6 COG7 COG8 COMT COPA COPB1 COPB2 COPE COPG1 COPG2 COPS4 COPS5 COPS6 COPS7A COPS7B COPS8 COPZ1 COQ5 COQ9 CORO7 COTL1 COX17 COX5A COX5B COXFA4L3 CPNE1 CPNE3 CPSF1 CPSF2 CPSF3 CPSF4 CPSF6 CPSF7 CPT1A CPT2 CRADD CRIP2 CRK CRKL CRTAP CSDE1 CSE1L CSK CSN2 CSN3 CSNK2B CSRP1 CSTF1 CSTF2 CSTF3 CTBP1 CTBP2 CTCF CTDP1 CTR9 CTSA CTSV CUL1 CUL2 CUL3 CUL4A CUL4B CUL5 CUTA CUX1 CWC15 CWC22 CWC27 CWF19L1 CXXC1 CYB5A CYB5B CYCS CYRIB CZIB DAAM1 DAD1 DAPK3 DAXX DBNL DBR1 DCAF7 DCK DCPS DCTD DCTN1 DCTN2 DCTN4 DCTN6 DCUN1D1 DCXR DDAH1 DDAH2 DDB1 DDB2 DDI2 DDOST DDX1 DDX10 DDX17 DDX18 DDX20 DDX21 DDX23 DDX27 DDX28 DDX31 DDX3X DDX41 DDX42 DDX46 DDX47 DDX49 DDX5 DDX50 DDX51 DDX52 DDX54 DDX55 DDX56 DDX6 DECR1 DEK DENR DERA DERPC DFFA DGKA DGUOK DHCR7 DHRS3 DHRS7 DHX15 DHX16 DHX29 DHX30 DHX32 DHX36 DHX37 DHX38 DHX57 DHX8 DHX9 DIDO1 DIP2B DIS3 DKC1 DKK1 DLD DLG1 DLG3 DMXL2 DNM1L DNM2 DOCK7 DOHH DPCD DPH5 DPM1 DPM3 DPP3 DPP7 DPP9 DPY30 DPYD DR1 DRG1 DRG2 DSG2 DTD1 DTX2 DTX3L DUS3L DUT EAPP EBNA1BP2 ECE1 ECH1 ECI1 ECI2 ECPAS ECSIT EDC4 EDF1 EEA1 EED EEF1A1 EEF1B2 EEF1D EEF1G EEF2 EEFSEC EFHD2 EFL1 EGFR EGLN1 EHD1 EHD2 EHD4 EHMT1 EIF1 EIF2A EIF2D EIF3A EIF3B EIF3C EIF3D EIF3E EIF3F EIF3G EIF3H EIF3I EIF3J EIF3K EIF3L EIF3M EIPR1 ELAVL1 ELF1 ELMO2 ELMO3 ELOB ELOC ELOF1 ELP1 ELP2 ELP3 EMC1 EMC3 EMC7 EMD EMG1 ENSA EPB41 EPCAM EPG5 EPHB2 EPHB4 EPN2 EPS15 EPS8 ERAL1 ERAP1 ERAP2 ERBIN ERCC1 ERCC2 ERCC3 ERCC5 ERH ERI3 ERO1A ERP29 ERP44 ESF1 ESPN ESRP1 ESRP2 ESYT1 ESYT2 ETFA ETFB ETNK1 EVPL EWSR1 EXD2 EXOC3 EXOC4 EXOC5 EXOC7 EXOC8 FABP5 FADD FAF2 FAHD1 FAM3C FANCI FARP1 FAS FBLL1 FBXO22 FCF1 FDPS FEN1 FHL2 FHL3 FHOD1 FIBP FIS1 FKBP2 FKBP3 FKBP4 FKBP5 FKBP8 FKBP9 FLII FLNA FLNB FLNC FLOT2 FMNL1 FMR1 FNBP4 FNTA FOXK1 FRMD5 FRYL FSCN1 FTO FUBP1 FUBP3 FUS FUT8 FXR1 FXR2 G3BP1 G6PD GAA GAK GALE GAMT GAN GANAB GAR1 GBF1 GBP1 GBP2 GCC2 GCN1 GET3 GET4 GFM1 GFPT1 GGA1 GGH GIPC1 GIT1 GLMN GLOD4 GLRX3 GLRX5 GLTP GLYR1 GMDS GMFB GMPPA GMPPB GNA11 GNA13 GNAI2 GNAI3 GNAS GNB1L GNL1 GNL3 GNPNAT1 GNS GOLM1 GOLM2 GOLT1B GON7 GOPC GOSR2 GPAT3 GPD2 GPHN GPKOW GPN1 GPRC5A GPX1 GPX4 GPX8 GRB2 GRHL2 GRHPR GRSF1 GRWD1 GSDMD GSE1 GSK3A GSTCD GSTK1 GSTO1 GSTT2 GSTZ1 GSX1 GTF2B GTF2I GYS1 H1-0 H1-10 H2AC25 H2AZ2 HACD3 HACL2 HADHA HADHB HAGH HARS1 HAT1 HBS1L HCFC1 HDAC1 HDAC2 HDAC3 HDGF HDHD3 HDHD5 HEBP1 HERC1 HERC4 HEXA HEXB HGH1 HIBCH HINT1 HINT2 HIP1R HK1 HK2 HLA-A HLA-B HLA-C HLTF HM13 HMGA2 HMGB1 HMGB2 HMGB3 HMGCL HMGN5 HMOX1 HMOX2 HNRNPC HNRNPD HNRNPF HNRNPK HNRNPL HNRNPM HNRNPR HNRNPU HOOK1 HOOK2 HOOK3 HPF1 HPRT1 HPS3 HSBP1 HSD17B10 HSDL2 HSF1 HSPA9 HTT HUWE1 HYOU1 HYPK ID1 IDE IDH3A IDH3B IDH3G IDI1 IDS IFI30 IFIT1 IFIT3 IFRD1 IFT22 IFT25 IFT27 IGBP1 IKBKG IL18 ILF2 ILF3 ILK IMP3 IMP4 IMPA1 INF2 INPPL1 INTS12 INTS5 INTS7 INTS9 IPO11 IPO4 IPO5 IPO7 IPO8 IRAK1 IRF3 IRGQ ISCU ISG15 ISYNA1 ITCH ITGAM ITPA ITPK1 ITPR3 ITSN2 IVD IWS1 JMJD6 JUNB KAT7 KCMF1 KCTD5 KDM1A KDM2A KDM3B KHSRP KIAA1217 KIF1B KIF2A KIF3A KIF5B KIFBP KLC1 KLC2 KLC4 KLHL4 KPNB1 KRI1 KTN1 KYAT3 KYNU LAMA5 LAMB1 LAMB3 LAMC1 LAMP1 LAMP2 LARP1 LARP4 LARP7 LAS1L LASP1 LBR LCMT1 LDAH LDHA LDHB LEMD2 LENG8 LETM1 LGMN LIMA1 LIMS1 LIN7C LMAN1 LMAN2 LMCD1 LMF2 LMNA LMNB1 LMNB2 LMO7 LPP LPXN LRBA LRCH3 LRCH4 LRRC1 LRWD1 LSG1 LSM1 LSM12 LSM2 LSM4 LSM5 LSM6 LSM8 LSR LSS LTN1 LUC7L LUZP1 LYAR LYN LZIC MACF1 MAGT1 MAIP1 MAK16 MAL2 MANBA MANF MAP1B MAP1S MAP2 MAP4 MAT2B MATR3 MAVS MAX MBD2 MBD3 MBNL1 MCAT MCCC1 MCCC2 MCM2 MCM3 MCM4 MCM5 MCM6 MCM7 MCTS1 MCU MDC1 MEAF6 MEAK7 MECP2 MED1 MED15 MED16 MED20 MED23 MED4 MEMO1 MEPCE MESD MET MFF MGME1 MGST1 MGST2 MGST3 MICU1 MICU2 MIER1 MIF MINK1 MIPEP MISP MIX23 MLEC MLF2 MLH1 MLST8 MMAB MMP14 MMS19 MOB4 MOGS MON1B MOV10 MPHOSPH10 MPI MPRIP MRE11 MRM3 MROH1 MRPL58 MRTFB MRTO4 MSH2 MSH3 MSH6 MSMO1 MSRA MST1R MT-ATP8 MT-CO2 MT-CYB MTA1 MTA2 MTAP MTCH1 MTCH2 MTDH MTG2 MTM1 MTOR MTPN MTREX MTX1 MTX2 MVP MYADM MYCBP MYDGF MYG1 MYH10 MYH14 MYH9 MYL1 MYL6 MYO1B MYO1C MYO1D MYO1E MYO5A MYO6 MYOF NAA10 NAA15 NAA20 NAA25 NAA40 NAA50 NACC1 NAGK NAMPT NASP NAT10 NBN NCBP1 NCBP2 NCBP3 NCDN NCEH1 NCLN NCOA5 NCOR1 NDC1 NDRG1 NDRG3 NEDD1 NEK9 NELFA NELFB NELFE NFIC NFKB1 NFKB2 NFS1 NFU1 NFYC NHP2 NIP7 NIT1 NIT2 NKRF NLRX1 NME1 NME2 NME7 NMI NMT1 NOC2L NOC3L NOC4L NOL11 NOL3 NOL6 NOL7 NOM1 NOMO2 NONO NOP14 NOP2 NOP56 NOP58 NOP9 NOSIP NPC1 NPC2 NPLOC4 NPM1 NPM3 NQO1 NR3C1 NRBP1 NRDC NSA2 NSDHL NSF NSMCE3 NSUN2 NSUN5 NTMT1 NTPCR NUB1 NUBP1 NUBP2 NUBPL NUCB1 NUCB2 NUCKS1 NUDC NUDT21 NUDT4 NUDT5 NUDT9 NUFIP2 NUMA1 NUMB NUP35 NUP37 NUP43 NUP50 NUP54 NUP62 NUP88 NUP93 NUP98 NUTF2 NVL NXF1 NXT1 OAS3 OAT OCRL OGA OGFR OGT OLA1 OPA1 ORC2 ORC5 OS9 OSBP OSCP1 OSGEP OSTF1 OTUB1 OTUD4 OXR1 OXSM OXSR1 P3H1 P4HA1 P4HB PA2G4 PABPC1 PABPC4 PABPN1 PACS1 PAF1 PAFAH1B1 PAIP1 PAK1 PAK2 PAK4 PALLD PALM2AKAP2 PALS1 PAM16 PARD3 PARD6B PARG PARK7 PARN PARP1 PARP4 PARP9 PATJ PATL1 PAWR PAXX PBDC1 PBRM1 PCBP1 PCBP2 PCGF6 PCID2 PCIF1 PCM1 PCNA PCNP PDCD11 PDCD5 PDCD6 PDCL3 PDE12 PDE5A PDIA3 PDIA4 PDIA5 PDIA6 PDP1 PDPK1 PDPR PDS5A PDS5B PDXK PEA15 PEBP1 PEF1 PEG10 PELP1 PEPD PEX1 PEX14 PEX16 PEX19 PEX3 PFDN1 PFDN2 PFDN4 PFDN5 PGAM1 PGAM5 PGK1 PGM1 PGM2 PGM3 PGP PHAX PHB1 PHB2 PHC2 PHF14 PHF3 PHF5A PHF6 PHGDH PHPT1 PI4KB PIGS PIK3R2 PIN1 PIN4 PIR PKN2 PKP2 PKP3 PLCB3 PLCG1 PLD3 PLEC PLEK2 PLIN3 PLOD1 PLOD2 PLOD3 PLRG1 PML PMM2 PMPCB PMVK PNKP PNO1 PNPO PNPT1 POLDIP3 POLR1C POLR1E POLR1G POLR2A POLR2B POLR2C POLR2I POLR2J POLR2L POLR3C PON2 POP1 POP4 POP7 PPCS PPIA PPIB PPIC PPID PPIF PPIG PPIH PPIL1 PPIL4 PPM1A PPM1B PPM1G PPME1 PPOX PPP1CA PPP1CB PPP1R12A PPP1R13L PPP1R2 PPP1R3A PPP2R1A PPP4C PPP4R1 PPP4R2 PPP5C PPP6R1 PPP6R3 PPT1 PPTC7 PPWD1 PQBP1 PRAG1 PRCC PRDX1 PRDX2 PRDX3 PRDX4 PRDX5 PRDX6 PREB PREP PRG4 PRKDC PRKRA PRMT1 PRORP PRPF19 PRPF3 PRPF31 PRPS1 PRPS2 PRRC1 PSIP1 PSMD1 PSMD2 PSMD3 PSMD4 PSMD5 PSMD6 PSMD8 PSMD9 PSME1 PSME2 PSME3 PSME4 PSMF1 PSMG1 PSMG3 PSPC1 PTBP1 PTBP3 PTCD3 PTGES2 PTGR1 PTH2 PTK2 PTMA PTPA PTPN2 PTPRA PUF60 PUM1 PUM3 PURB PUS1 PUS7 PWP1 PWP2 PYGB PYGO2 PYM1 QDPR QSOX2 QTRT2 RAB10 RAB13 RAB14 RAB18 RAB1A RAB1B RAB21 RAB2A RAB32 RAB35 RAB4A RAB5A RAB5B RAB5C RAB6A RAB6D RAB7A RAB8A RAB8B RABL6 RAC1 RACK1 RAD21 RAD50 RAI1 RAI14 RALA RALY RAN RAP1B RAP1GDS1 RAP2B RAPH1 RASA1 RBBP4 RBBP5 RBBP6 RBBP7 RBKS RBM10 RBM12 RBM14 RBM15 RBM17 RBM19 RBM25 RBM26 RBM28 RBM3 RBM33 RBM34 RBM39 RBM42 RBM45 RBM47 RBM5 RBM7 RBM8A RBMX RBMX2 RBP2 RBX1 RCC1 RCC2 RCL1 RCN1 RCOR1 RDH10 RDH11 RDH13 REEP5 RELCH REPS1 RER1 RFC1 RFC2 RFC3 RFC4 RFC5 RFX1 RGS11 RHEB RHOA RHOF RHOG RHOT1 RHOT2 RIC8A RIDA RIN1 RING1 RIOK3 RIPK1 RMC1 RMDN3 RNF14 RNF20 RNPS1 RO60 ROCK1 ROCK2 RPA2 RPAP1 RPE RPF1 RPF2 RPIA RPL14 RPN1 RPN2 RPP30 RPP40 RPRD2 RRAGC RRAS RRBP1 RRM1 RRP1 RRP12 RRP15 RRP1B RRP7A RRP8 RRS1 RSBN1 RSRC2 RSU1 RTCA RTCB RTF1 RTN3 RTN4 RTRAF SAAL1 SACM1L SAE1 SAFB SAFB2 SAMD9 SAMM50 SAP18 SAR1A SAR1B SARNP SART3 SBDS SBNO1 SCAF4 SCAF8 SCEL SCFD1 SCFD2 SCIN SCO2 SCOC SCP2 SCPEP1 SCRIB SCRN1 SCYL1 SCYL2 SCYL3 SDC4 SDF2 SDHA SDHB SEC13 SEC63 SELENOH SELENOO SENP3 SET SETD3 SETD7 SF3A1 SF3A2 SF3A3 SF3B1 SF3B2 SF3B3 SF3B4 SF3B5 SF3B6 SFPQ SFXN1 SFXN3 SGPL1 SGTA SHPK SIL1 SIN3A SKIC2 SKIC3 SKIC8 SKP1 SLC25A10 SLFN5 SLIRP SLK SLU7 SMAD1 SMAD3 SMARCB1 SMC2 SMC3 SMG1 SMG8 SMG9 SMNDC1 SMPD1 SMU1 SND1 SNF8 SNRPA SNRPD1 SNRPD2 SNRPD3 SNTB2 SNW1 SNX1 SNX12 SNX17 SNX2 SNX27 SNX3 SNX4 SNX5 SNX6 SNX8 SOAT1 SON SORBS3 SOX9 SP1 SP100 SPAG1 SPAG9 SPART SPAST SPCS2 SPCS3 SPECC1 SPEN SPG21 SPNS1 SPRY4 SPTBN1 SQOR SRA1 SREK1 SRP14 SRP54 SRP68 SRP72 SRPK1 SRPK2 SRPRA SRPRB SRR SRRM1 SRRM2 SRRT SRSF1 SRSF2 SRSF3 SRSF4 SRSF6 SRSF7 SRSF9 SRXN1 SSRP1 SSU72 ST14 STAG1 STAG2 STAM STAT1 STAT2 STAT3 STAT6 STAU1 STAU2 STBD1 STIP1 STK10 STK24 STK26 STK3 STK38 STK39 STK4 STMN1 STRAP STRBP STRN STRN4 STT3A STT3B STUB1 STX10 STX12 STX5 STX8 SUMF2 SUMO1 SUMO2 SUN1 SUN2 SUPT5H SUPT6H SUPV3L1 SURF2 SYK SYMPK SYNC SYNRG SYPL1 TACO1 TAF10 TAF15 TAF6 TAF8 TAF9 TAOK3 TAP1 TAP2 TASOR TBCA TBCC TBCD TBL3 TCEA1 TCF20 TECR TELO2 TENT4B TERF2 TES TEX10 TFAM TFB1M TFCP2 TFG TFRC TGM2 THADA THEM6 THOC1 THOC2 THOC3 THOC5 THOC6 THOP1 THYN1 TIA1 TIAL1 TIGAR TIMM13 TIMM22 TIMM44 TIMM50 TIMM9 TIPRL TJP2 TKFC TKT TLE3 TLK2 TLN1 TMCO4 TMED1 TMED4 TMED5 TMED7 TMED9 TMOD3 TMTC3 TMX1 TMX3 TNPO1 TNPO2 TNPO3 TOM1 TOMM22 TOMM34 TOMM40 TOP1 TOP2B TOR1A TOX4 TP53RK TPD52L2 TPM1 TPM3 TPM4 TPMT TPP1 TPP2 TPR TPRG1L TPRKB TPT1 TRA2A TRA2B TRADD TRAF2 TRAP1 TRAPPC14 TRIM28 TRIO TRIOBP TRIP10 TRIP12 TRIP4 TRIP6 TRMT1 TRMT1L TRMT5 TRMT61A TRRAP TSEN34 TSFM TSN TSNAX TSR1 TTC1 TTC27 TTI1 TTI2 TUFM TWF1 TWF2 TXLNG TXNL1 TXNRD1 TYRP1 U2AF1 U2AF2 U2SURP UAP1 UBA1 UBA3 UBA5 UBA6 UBAP2 UBE2A UBE2H UBE2I UBE2K UBE2M UBE2N UBE2O UBE2Z UBE3A UBE3C UBE4A UBE4B UBFD1 UBL4A UBQLN2 UBR1 UBR2 UBR4 UBR5 UBR7 UBTF UBXN1 UBXN4 UBXN7 UCHL3 UCHL5 UFD1 UFL1 UFM1 UGDH UMPS UPF1 UPF2 UPP1 UQCC2 UQCRB UQCRC1 UQCRC2 UQCRH UQCRQ URB2 USO1 USP9X UTP15 UTP20 UTP23 UTP25 UTP4 UTP6 VAC14 VAMP3 VAMP7 VAMP8 VAPA VAPB VASP VAT1 VAV2 VBP1 VDAC1 VDAC2 VDAC3 VEZF1 VIPAS39 VPS11 VPS16 VPS18 VPS25 VPS28 VPS29 VPS35 VPS39 VPS41 VPS45 VPS4A VPS4B VPS50 VPS51 VPS52 VPS53 VRK1 VTA1 VTI1B WAC WAPL WASF2 WASL WBP11 WDFY1 WDR1 WDR11 WDR12 WDR18 WDR26 WDR3 WDR33 WDR36 WDR4 WDR43 WDR46 WDR59 WDR6 WDR7 WDR70 WDR74 WDR75 WDR82 WFS1 WIPF2 WIPI2 WIZ WNK1 WWTR1 XIAP XPO1 XPO4 XPO5 XPO6 XPO7 XPOT XRCC1 XRCC4 XRCC5 XRCC6 XRN1 XRN2 XTBD1 YAP1 YKT6 ZFPL1 ZFR ZGPAT ZMPSTE24 ZMYM3 ZNF24 ZNFX1 ZNRD2 ZPR1 ZW10 ZYX ZZEF1
